Paper: PMC10080684
Source: Rummagene, which extracts columns of genes from supplementary tables. Genes are given as human symbols even where the study used another organism, and not in the table's order.

Column: js2c00341_si_007.xlsx-Sheet1-Target
Caption: js2c00341_si_007.xlsx
Genes (8): CTSS, SCG3, CAPN1, SCG5, CHGB, CHGA, VGF, SCG2

Column: js2c00341_si_017.xlsx-CHGA-CHGA
Caption: js2c00341_si_017.xlsx
Genes (26): PCSK5, CTSG, F2, CTSK, GZMB, HTRA2, PGA3, MMP2, MMP14, KLK6, PLG, CTSE, CMA1, ADAMTS4, TMPRSS7, MMP7, TMPRSS6, KLK4, PCSK2, KLK5, MMP9, GZMM, CTSD, ADAM17, CASP3, TPP1

Column: js2c00341_si_017.xlsx-SCG1-Secretogranin-1
Caption: js2c00341_si_017.xlsx
Genes (33): PITRM1, MMP7, GZMM, CTSS, ST14, FURIN, GZMB, HPN, MMP8, TMPRSS6, CTSK, KLK6, BMP1, PLG, PCSK5, MMP25, HTRA2, CTSD, TMPRSS7, ADAMTS4, CTSE, KLK5, KLK3, MMP2, CTSG, KLK4, MMP14, CMA1, ELANE, PGA3, PCSK2, PGC, MMP9

Column: js2c00341_si_017.xlsx-SCG2-Secretogranin-2
Caption: js2c00341_si_017.xlsx
Genes (34): TMPRSS7, PCSK2, MMP2, MMP25, CTSD, PGC, ST14, KLK4, ADAM17, CMA1, HPN, KLK6, MMP3, MMP14, MMP9, PGA3, GZMA, MMP12, CTSE, MMP8, TMPRSS6, PCSK5, MMP1, MMP7, CTSG, CTSK, ELANE, MMP13, GZMM, HTRA2, PLG, KLKB1, GZMB, ADAMTS4

Column: js2c00341_si_017.xlsx-SCG3-Secretogranin-3
Caption: js2c00341_si_017.xlsx
Genes (25): PGA3, ELANE, MMP7, GZMB, TMPRSS7, MMP12, GZMA, PLG, CTSG, KLK3, MMP2, GZMM, CTSD, MMP9, MMP8, MMP14, KLK4, CTSE, MMP25, MMP3, CTSK, HTRA2, ADAMTS4, F2, TMPRSS6

Column: js2c00341_si_017.xlsx-SCG5-Secretogranin-5
Caption: js2c00341_si_017.xlsx
Genes (34): GZMA, MMP8, CTSB, CTSE, FURIN, MMP3, PCSK5, PCSK7, ST14, KLK4, ADAM10, PGA3, HTRA2, KLK3, TMPRSS11E, MMP12, MMP7, CTSD, KLK6, PCSK4, MMP2, PLG, CTSG, MMP9, TMPRSS7, MMP25, TMPRSS6, PCSK2, PCSK6, MMP14, ELANE, CTSK, HPN, GZMM

Column: js2c00341_si_017.xlsx-VGF-VGF
Caption: js2c00341_si_017.xlsx
Genes (42): HTRA2, TMPRSS6, MEP1A, PGA3, GZMA, FURIN, MMP2, CTSE, CTSB, MMP12, KLK4, CTSK, CTSS, MMP25, KLK5, MMP13, MMP3, GZMM, PCSK2, MMP14, MMP1, CMA1, MMP9, LGMN, CTSD, TMPRSS7, ELANE, PLG, CTSL, ST14, GZMB, MMP7, ADAMTS4, MMP8, CTSG, F2, PCSK1, KLK14, KLK6, PCSK5, KLK3, TMPRSS11E

Column: js2c00341_si_017.xlsx-All_neuropeptides-Unnamed_0
Caption: js2c00341_si_017.xlsx
Genes (39): PGA3, KLK6, TMPRSS11E, MMP9, PCSK7, CASP3, TMPRSS7, HTRA2, PCSK6, FURIN, KLK4, ST14, PCSK4, PCSK5, PGC, ADAMTS4, ADAM17, LGMN, PITRM1, GZMM, MMP1, ADAM10, CTSD, KLKB1, KLK3, TMPRSS6, CMA1, PLG, CTSE, KLK5, F2, MMP14, PCSK2, TPP1, BMP1, CTSG, MMP2, GZMB, MMP7

Column: js2c00341_si_011.xlsx-Quinn_Manuscript_Supplementary-Neuropeptide
Caption: js2c00341_si_011.xlsx
Genes (6): VGF, CHGB, SCG3, SCG5, CHGA, SCG2
